Gene lists read by software from the paper's tables and supplementary files (Rummagene). Names were converted to human gene symbols, whatever the organism studied; row order is not kept.

Genes (9): CHEK2, TP53, BRCA1, ATM, BRCA2, PALB2, STK11, PTEN, BRIP1
Column: JCMM-26-4137.nxml--Mutated_genes
Caption: of disease risk. Around 20–25% of patients have a positive family history, and only 5–**1**  Breast cancer susceptibility mutated genesBRCA1BRCA2TP53PTENSTK11CHEK2ATMPALB2BRIP1

Paper: PMC9344815
